Source: Rummagene, which extracts columns of genes from supplementary tables. Genes are given as human symbols even where the study used another organism, and not in the table's order.

Genes (5): PSMA2, GLOD4, PSMB1, PSMA4, PSMA3
Column: peerj-06-4433-s001.xlsx-SizeAttachment-Array; peerj-06-4433-s001.xlsx-SizeAttachment-Array_1; peerj-06-4433-s001.xlsx-SizeAttachment-Array_2
Caption: Size and technique outplant data  Click here for additional data file

Paper: PMC5834935
